Source: Rummagene, which extracts columns of genes from supplementary tables. Genes are given as human symbols even where the study used another organism, and not in the table's order.

Genes (2432): BRCA1, UBE2Q2, ZNF2, PCDHA5, NFAT5, ZBTB39, LIMD1, CDC14A, NQO1, ANKRD28, BACH2, GABBR2, EBF3, PTPN21, DNM2, NAGK, MYH9, VEZF1, KLHL2, HPS5, STRN3, POLE4, MASTL, DNAJC30, RNF24, RUNX1, RNF125, CDK5R1, USP3, ZFYVE9, SPTLC1, TOPORS, KCNAB1, YWHAQ, RCOR1, ZBTB34, TP53INP1, ARAP2, CAPRIN1, ZNF264, MIER1, HIC2, MYLIP, REST, E2F5, GM2A, TIAM1, EPHA3, HMG20A, WEE1, APPL1, GLS2, ANKIB1, OTUD4, MAP3K20, POLR3G, ZC3H12C, CEP57, FSD1L, MAP3K11, INO80, CSNK1G2, DCAF12, GABRB3, RAPGEF6, SLC25A36, ACTR1A, NEK10, NAA25, PCMT1, JADE3, EZH1, CFL2, ZNF326, TGFB1I1, DUS1L, GNS, ADCY9, BCL11B, DIPK2A, TAOK3, NIBAN1, STIM2, TMEM260, PDCD7, GABRA4, SPIN1, PDXDC1, GABRA6, MCC, IKBKE, GRAMD2A, CAND1, UBE2D3, PCDHA7, PTCH1, TMEM135, GABRB1, SBDS, HBP1, ADNP, NFATC3, PFN2, PRKCE, AREL1, NFIB, SMG6, DKK1, LATS2, LMAN2L, ATL2, RAB11FIP1, MTMR2, OTUD6B, HLCS, EDEM3, CDK12, GDF11, CACUL1, MBTPS1, MBNL1, CRIM1, TGFBR3, APOA2, RAB11FIP2, HTR2C, CEP85L, F2R, KCNJ1, ENPP5, BAHD1, FERMT2, FGF7, SPTBN4, EIF5A2, DLG4, FOXJ2, FNDC4, SHOC2, JRKL, GKAP1, ORAI1, ATXN1, SNCA, MAP3K9, LSM12, RAB11FIP4, SEMA4G, SIKE1, NOL4L, MID1, RHOV, RUFY2, PCDHA1, TENM1, ANKFY1, TRAM1, CNOT7, STAG1, RHOQ, POU4F2, CTDSP2, MXD1, CSNK1A1, DRD1, ARHGAP18, TMEM168, BRD3, PXDN, ATF7, C5orf24, PDE1B, GIT2, NCKAP5, THY1, SOCS6, NCBP3, UBE2Q1, PHF20, TBC1D8B, SLC6A9, TCF12, MIER3, KLHL14, COL2A1, GALNT7, SEMA7A, SRGAP3, JPT1, SQSTM1, RACGAP1, PDGFRA, NDST3, RGL1, PHACTR2, SIRPA, G3BP2, YPEL4, FOXF1, AK3, TRPC1, CHST11, APBB2, FEZF1, MOSMO, ABCC1, FZD3, PTGES3, NXPH1, C3orf70, RORA, SIK1, FAT2, GBF1, CNNM4, SUMF1, CTSB, SFR1, CXCL14, RAB35, BTBD10, GLI3, PPP2R2A, ADAM9, CCNG2, USP32, CAPZA1, MEF2D, EIF2S1, OLA1, SHC4, CACNA1C, ADGRL1, LVRN, RBM15B, IARS1, KIAA0513, PGM2L1, CUL3, PHYHIPL, FBXL14, BNIP3L, SGK1, FOXP1, GABRA1, MINK1, PIM1, ACVR1B, ADD2, NLK, DMD, SLC38A4, ZHX1, PATL1, SLAIN1, CLASRP, CEP128, SLC30A10, VASH2, KIF16B, PCDHA3, SRF, EFCAB14, BRMS1L, C12orf76, STK33, B4GALT6, ZNF512B, PRRG4, DNAJB9, GNPNAT1, PREX1, SMURF2, YWHAH, MAP3K5, PRRX1, BLMH, PPP6C, PXYLP1, ZRANB1, SLC17A7, MMP16, HELLS, SSBP2, ARRB1, NR4A3, ELOA, CILK1, MMP24, LRRC15, E2F1, IKZF4, LRP1, CRY1, TOP1, ANKRD52, ITPR1, PPP1R15B, BICRAL, YWHAZ, SLC4A4, REV3L, DYNC1LI2, CNGB3, SECISBP2L, ZBTB7A, ACVR2A, CNOT6L, SDK1, LBH, SATB1, CAB39, SALL1, ADGRA2, TMEM245, IDE, GLIS3, MAP4K5, TAL1, ICA1L, ULK2, CHAF1A, EHD1, RAD23B, PTGFRN, SLC20A2, SLC2A14, TSPAN2, TK2, SLC40A1, SEL1L, NPLOC4, CSMD3, KLHL18, GRAMD1A, MIMS1, RAB12, OCRL, PCGF5, SHANK3, BRWD1, SHTN1, CELSR2, USP47, PDS5A, MAPK4, RASL11B, MTF1, PLXNA2, MFN2, CALCOCO2, LNX2, CHSY3, ATP2B2, TAB3, PTP4A2, ZBTB18, LGR4, NCOA3, PPFIA3, C2CD5, IGSF8, PLCB4, GDF6, UBFD1, SOCS2, SH2D4B, PAM, UBLCP1, ERI1, VEGFD, METAP1, UCP3, DORIP1, MMP2, BCL2L13, PDE4D, CMPK1, TMEM25, AKT3, CARMIL1, PRRG1, GGT7, ZXDA, RAB8B, PRDM6, HSPA4L, KAT6B, SYNRG, RBBP7, HS3ST5, OXR1, TCERG1, SS18L1, SEMA6A, FYCO1, BASP1, PKIA, NUAK1, TCF7L1, TFPI, DENND5B, SNX13, EIF5, IPO9, CD164, HSDL1, PPIP5K2, TNK2, PPP1R12B, ARID1A, PGRMC2, MIER2, RSPO3, AMBRA1, HECTD2, ACER3, NUP50, FNDC3B, UBE2W, FBXL18, HACD2, NRBP1, CHIC1, TET3, LPP, VCAN, SLC38A2, WNK1, ARL4C, OGT, HOXB5, SLC16A9, PLD1, PBX3, VAMP1, DYRK2, ABHD5, RNF144A, OTUD1, ITPRIP, DUSP2, FLOT2, TGOLN2, ARHGAP1, THRB, CAMTA1, NKTR, KDM5A, SLC25A27, POLDIP2, CEP350, SINHCAF, IL17RD, DYRK1A, PTPRD, ARHGEF7, NUFIP2, ARHGAP26, CALD1, OSR1, ITGA2, NETO2, SLITRK2, CAPRIN2, CNTFR, DNAJC16, WDR82, NOTCH2, ULK1, RDH10, H2AZ2, C2orf42, RBPJ, UBR5, DMRTA2, DDHD1, NEUROG2, PCDH10, NR2C2, PPP2CA, IGF1R, RGS7BP, SPCS2, AGTPBP1, AMMECR1, SOS1, TMX3, EYA1, BTLA, ITPRIPL2, RAPGEF5, MAP3K3, ELFN2, IRF2BPL, IP6K1, DDIT4, MKLN1, ANGPTL4, CHD2, HMBOX1, CYLD, MAPK1, CROT, ANO3, ANK1, DSG1, ERC1, CCNT2, ATXN1L, MED12L, MTCH2, SEMA5A, INO80D, ZMYM4, RELB, RUBCN, SOX6, RBM6, DERL2, NR4A2, SHROOM3, MAF1, ICMT, SUZ12, HDAC4, LMTK3, RFX7, GPR12, ITCH, FAM171A1, PPM1A, PPP1R2, MCF2L, ACVR2B, CNOT6, LHX6, PAWR, PTEN, HSD17B12, ERBB4, STEAP2, DCP1A, EIF3J, ZHX2, PRPF39, SPATS2L, DESI1, SLC24A2, TMC7, MYCN, SERTAD2, CDKN2AIP, LEMD3, SNTB2, FBN1, PTPDC1, PCDHA11, GDA, CCDC178, GRIK2, ATP1A2, SNAP91, RNF20, BTG3, UHMK1, IL6ST, SNURF, PSD3, MOSPD1, ARPC5L, ARHGAP32, PAPOLA, ZBTB9, SIX4, ENSA, SIRT1, ASXL1, ZCCHC2, SLITRK1, PPIF, CYB561D1, ATG7, PKNOX1, TRIM33, FRMD6, GPR137B, EPHB4, ZMAT5, NTRK2, HYCC2, ZCCHC14, LHFPL3, MAGI1, PANX2, UBE4A, SGIP1, SNRK, HERC2, MAPRE3, DLG2, SZT2, DACH1, FADS1, IFFO1, AMPD3, ADGRL2, FOXN2, UBR4, CORO2B, CREB1, ACSL4, CNMD, EGR3, FCHSD2, TRMT13, RAP2C, RAB5B, PARP1, TTC39C, FBXL20, EIF4H, PTGR3, SGMS1, NHLRC3, PCDHA9, DPYSL3, RAB27A, PFKFB3, PRKCB, TTLL7, MAPK6, CD274, NCEH1, NAA30, ATG5, RBFOX3, SEMA4C, SYT6, GAB1, TRIM37, PRR14L, F3, KMT2D, UBE3C, CDK17, UBE2E3, RNF38, ACIN1, TRAM2, BCL2, C11orf68, ATRN, NECTIN1, ALAD, USP37, MED26, DDX5, B3GALT2, BTRC, SH3GLB1, ZBTB33, ALS2, EIF3A, M6PR, USP15, NAA16, HMGN4, ARID5B, THRA, CAMK2N1, MXI1, COQ2, PLEKHA1, MED13L, SNX18, WIPF2, WASHC4, UMOD, ABHD3, TBPL1, IPO11, HLF, C6orf120, TSC22D2, FZD4, SCOC, AMOT, MOB4, USP24, FRMD4B, ZNF609, CHD1, ARK2N, ACBD5, ZBTB44, HMGB3, S1PR1, CUL2, FOXQ1, CCT4, FNBP4, SYAP1, MGA, CADM3, PAN2, SLC11A1, CPSF6, RALGAPB, TRDN, DTD2, NAV1, MAP3K7, PPP2R1B, VPS26A, CHD3, ABHD2, FOXN3, PGP, ATL3, IQSEC2, COX11, ZNF449, PDLIM5, ANGEL1, RPE, PNPLA2, SLC12A2, RPA2, SUSD6, CRY2, PPM1D, EEF1A1, KCNMA1, KLF4, HAUS6, MIS12, BCR, C6orf62, BANF1, TUSC2, NAV2, COXFA4, TMEM50B, TIMM17A, SGMS2, ZNF592, UBASH3B, CLIP3, OTX1, C9orf40, YTHDC1, TRIP11, SLC46A3, SNX3, POU6F1, ADARB1, TRIM8, VSNL1, WFS1, E2F7, PRR16, ANO6, PLEKHO2, RIMKLB, RC3H1, CPD, PLS1, EFNA5, TNKS2, CRKL, BHLHE40, FRMD4A, AHNAK, ARL6IP1, ELOVL7, PID1, POU3F2, DNAL1, DPYSL5, MEX3D, CHRM2, LYPD6, YPEL2, OST4, CNN3, HMGA2, ATXN7L1, PRKAB2, PPTC7, HECW2, LDLRAD4, HP1BP3, CUL5, EIF4EBP2, NR1D2, SOX11, RHOC, OSM, HELZ, SH3BP4, RUNX1T1, KMT2C, WIPI2, GATAD2A, EED, GFAP, SLC16A12, AMER2, RAI14, COL12A1, SLK, HIGD1A, FAM117A, MAPRE1, WASF3, HTR2A, FBXW2, CIAPIN1, NRP2, SLC44A1, SLC7A11, ADD1, PAK2, MAK16, SPRY4, KCNH5, GRK5, UBE2R2, CDV3, NUDCD2, LTB, PGBD5, CDK14, MCM7, SREK1, NIPAL3, KRAS, PRKACB, EPHA4, SET, MXD4, AFF2, GJA1, XRN1, DYNLT3, BTG2, CDC40, CCDC88A, FAM81A, MKRN1, ZSCAN29, PLEC, CYP2U1, PHOX2B, GREM1, PLXNA1, MTURN, SCD5, RERE, MPDZ, COL4A1, ENTREP2, CBL, RTF1, PTPN4, CREBRF, HACD3, STK17B, SMOC2, PIKFYVE, FCHSD1, BECN1, GRSF1, KCNJ10, HSPA2, CTSK, ARID4A, SRSF3, ENPP2, EXPH5, ANKH, LONRF1, PAPOLB, WWC2, GPCPD1, EXOC5, TBX3, NRSN1, DSC3, FGD4, VCF1, ARPP21, EN2, GRPEL2, NREP, GLRA2, DCUN1D4, LHX8, TSPAN5, ZBTB47, LAMC1, PON2, PAFAH2, CNOT12, TFAP2D, STX3, VLDLR, MYNN, USP8, OGA, FOXP2, MYT1L, CNOT4, TBC1D15, SCN2B, SIPA1L3, MCFD2, TMEM97, GNB5, ZBTB8A, GPR158, ZNF236, AP3M1, ATP12A, SCRT2, HAPSTR1, SLC9A2, ZNF536, TBL1XR1, AGFG2, HOOK1, PHF1, CDH9, ITFG1, NOL4, MAP3K2, KLHL20, RAB5IF, FBXO10, CAPZA2, OGN, TJP1, DNMT3A, IGSF3, PHF21A, EIF4G3, HEG1, SYBU, DSEL, ARFGAP2, NCS1, FAM13B, VDAC2, PDGFC, ZNF202, TNPO1, ETF1, DMPK, GUCY1A1, ZNF275, TSPAN9, PTAR1, ACTR2, BLOC1S4, PRRC2C, FNBP1L, KBTBD2, GREM2, SAMTOR, KDM2A, VPS4A, TANC1, STX5, MAP3K12, PPARGC1A, PIP4K2A, NTRK3, EPHA7, TAFA1, EGR2, C1QL3, PAFAH1B2, TBL1X, CAPN15, CSGALNACT1, PURB, PPP1R7, TRPV6, PLS3, AFG1L, XPO7, MTUS2, RUNDC1, CEP97, CEP170, THOC2, ERLIN1, ZFHX3, BCL11A, CPEB2, PRRT2, NDEL1, FBXW7, STRIP2, RAB10, LRRC55, ZNF800, ATXN7, BACH1, FAM133B, SLC30A5, ZNF385A, USP31, CHD5, EFNB2, ARHGAP20, PCDHGC3, ONECUT2, CSNK1G3, TRIP10, SEC24A, DDX3X, SMARCE1, STRIP1, PCDH17, RGMB, LRP2, ADCYAP1, TGIF2, SRGAP2, AJUBA, TWF1, RSBN1, RPGRIP1L, ZNF532, MAST3, ZNF28, USP46, NEDD9, MYO10, PAG1, C1orf21, ENTREP3, TIMP2, NAPEPLD, NPAS3, E2F2, MAP2, SMAD5, VIP, TNFAIP3, DNAJB6, FOXA1, LAMP1, PHF6, ERAP1, RAN, IQSEC1, CASK, SDE2, DAZAP2, RRAGD, NTN4, TRIM36, ARHGAP42, AAK1, PALLD, SERF1A, C11orf58, CTDSPL2, LRP6, PCDHA13, ATP5F1C, SRSF1, NHSL3, UPF2, PTPN3, UBTF, ARL2, BAZ1A, GABRB2, AGFG1, ANTXR1, LIN28B, ANK3, PSD, BTBD3, SMAD6, LIF, ZNF597, PATJ, ACRV1, DENND11, WNK3, LRP1B, RAF1, LAPTM4A, FXN, PCNP, KIF21A, XPR1, FZD5, SLC6A8, SMPD1, YTHDC2, SMAD1, ZFP36L1, BAMBI, WDFY3, RELL1, PPARA, SUCO, KPNA3, FGD1, ARF4, PKP2, ARIH2, TMED9, IGLON5, TCF4, SH2B3, CENPO, PTPRM, TFPI2, GABRG2, AFF1, TOLLIP, ANKRD12, EMSY, PCMTD1, KCTD1, PPP6R2, CNPPD1, CTNND1, ROCK2, BNIP2, CUL4A, SEH1L, AHRR, SH3PXD2A, ANKRD9, TAB2, TP53INP2, RAB21, STX16, SLC25A16, ACTC1, ZMYM2, PCDHAC2, SRM, FBXO21, PRDM4, PHACTR4, USP28, ACVR1, SCAMP2, SLC30A3, CHAMP1, CC2D1B, TBC1D20, ANO4, CMTR2, FAM117B, EIF1AX, TUT4, GANAB, LUC7L2, NR5A2, MIB1, GPR63, TMEM127, RSRP1, JADE2, EDA, RASD1, PURA, CDC42, SFXN1, BCL2L11, SCN3A, FRK, C2CD2, NAALADL2, PRMT8, RAB11FIP5, ARHGEF18, TRAPPC14, CC2D1A, TADA2B, NXT2, STC1, CAMKK1, CAMSAP1, PPP1R3B, KLF12, RB1CC1, MOB1B, ALDH1A3, TCAIM, ATXN2, PIK3C2A, SDHC, STRN, VAPB, ST13, ALG9, FAM168A, APCDD1, ST8SIA5, AMER1, PLAG1, CLCN3, ZNF512, SPATA2, DPY19L3, MINDY2, IRF1, SNCG, PTPRO, SC5D, GABBR1, TSG101, RELA, CSRNP3, MYBL1, CA10, ASPH, HPSE2, NSD2, SIAH1, CAMKV, OLFM3, PCGF2, DSTYK, PBLD, COPS2, VPS33B, TRIM44, SLC22A23, CSNK1G1, FAM3C, THSD7A, COBLL1, DLL1, EPB41L3, SATB2, PLAGL2, CALM3, FBXL3, ZBTB41, KPNA1, SYNJ1, SIRT7, HCN1, CLCN5, UEVLD, SCN2A, NLN, LMO3, ENTPD7, CYP26B1, GPD2, PDZD2, SDCBP, MBD2, SCYL3, ARMC1, AFF3, SETD7, ATP2B1, SESN1, SLC30A7, LIMK1, EBF1, RIMBP2, RPS6KA5, CCND2, ZC3H7B, OTUD3, ZFPM2, SASH1, GIGYF1, LRRC1, CARM1, PELI2, FGFR1, RNF217, RBMS1, PDS5B, LYSMD3, KPNA4, STX6, OSBPL5, ZDHHC17, PRDM12, FBXL5, STK35, MAGI3, OSTM1, TSC22D1, DLC1, HBEGF, TAOK1, BCAP29, RARB, RREB1, SLC1A2, TRANK1, IL25, SCN8A, KCNJ2, ZNF697, MAN1A1, AP3D1, CNTNAP1, DCBLD2, MTSS1, BMP2, PAK5, HMGN3, MBNL3, FOXJ3, MN1, TMEM100, TMEM131, KMT2A, SLC25A5, SYNM, ANKRD29, EFNB1, AGO1, TSPYL4, HSPA8, FBXW11, LONRF3, STX17, LRCH1, UTRN, HOXA10, ZNF711, NPAT, USP14, CTSA, NLGN2, RNMT, CCNI2, ZBTB1, EREG, AFF4, FGF5, LDHA, DAB2, ZC3H4, RNF6, GNAI3, BCL2L2, KLF9, PER3, SPOPL, SLC25A15, SAV1, IHH, LAMA3, AHCTF1, MBTD1, FGF18, TBC1D12, MAT2A, SEMA3A, FLT1, TGM3, JAZF1, ERBB3, RAP2A, SLCO1A2, UNK, ADAMTS5, FBXO11, SIPA1L2, SUN2, RBBP6, SLC20A1, WDR47, JAK1, ABI2, PIP4P2, NUP35, CCNE1, RBL1, PDIA6, ST8SIA4, CHEK1, RBMS3, ZBTB21, NUCKS1, TMEM64, ACTG1, PCDHGA2, FAM8A1, GPR6, ADGRL3, TCF21, VMA21, FBXO39, ST8SIA3, ASF1A, PPP4R1, KLF3, STRBP, FAM120A, GXYLT1, MRTFB, PGCKA1, TECPR2, KLF10, SIK2, APP, PTK2, EPAS1, MTOR, MYO5B, CERT1, TAGAP, PTP4A1, TMCC1, UBE2D2, PDGFD, WDR37, UBR3, TMEM184B, ITGB1, KLHL15, RYK, ESR1, MAPKAP1, MECP2, BNC1, GATA6, CAMKK2, MORF4L1, C2orf69, HDLBP, ARHGAP19, PARD6B, FAT4, TSPOAP1, SORL1, MRFAP1, GNPDA2, SOBP, DCUN1D3, BACE1, ST8SIA2, SLC39A6, CCDC25, TMEM123, SMARCD1, SKIDA1, ZKSCAN1, SPAG9, PSPH, MAPK1IP1L, PRMT2, TBC1D9, SP1, EGLN1, PPP6R3, DIRAS1, GCC2, DNAJC27, LUZP1, ARNT, SUFU, ZNF212, TTPAL, THBD, ABI1, DPYD, AHCYL2, RIMOC1, PAX6, RBL2, MAP2K1, MNT, TBKBP1, IGF2BP1, LTAP1, VOPP1, BOC, SLC26A7, ITGA4, MAP3K21, SLC35F5, FAM168B, RFWD3, KDSR, SMC3, PRKG1, CCDC50, HAUS8, ZBTB14, CENPQ, ALX4, DNAJB4, PLEKHM1, KPNA2, ST3GAL1, FAM219B, VDAC3, ITGB8, ARL1, COL19A1, ITPRID2, NR1H2, CDC23, MAT2B, PCSK7, IPPK, P2RX4, MIA3, VCP, USP6NL, RAB30, RAB22A, SLC15A4, CDC37L1, FAM91A1, SLITRK3, TMUB2, SEMA3D, EEF1AKMT3, QKI, BMX, LIMD2, KIF23, GABPB1, DCAF8, COL5A2, TET1, BCL6, ESRRG, PLOD2, RAB6A, SAMD12, UBE2V1, HMGA1, UBXN2B, SCML2, RPS6KA2, ST6GALNAC6, SLC35D1, PSEN1, IRS2, RNF128, NBEA, EIF4E, PCDH9, TIPARP, HNRNPA2B1, TNRC6B, AGO4, PCDHA4, APPBP2, GRHL2, DOCK4, FGFRL1, GGCX, SLC4A10, KAT7, REEP5, ARID4B, ZBTB22, STK11, LITAF, EPHA5, ZNFX1, FXR1, DIAPH2, VANGL1, UNC80, GSPT1, SYNDIG1, SSR3, PHIP, MAP3K4, CA7, RAPGEFL1, BACE2, DLGAP2, RHEX, KCNIP2, REEP3, KMT5B, GSE1, NECAB1, NBL1, SERTAD3, PCDHAC1, CAMK2N2, SPRED1, HIPK3, RETREG3, KLHL28, CEP120, LTN1, LAMP3, CREB5, FYTTD1, SMU1, HERPUD2, DEDD, CIT, NHS, UBE4B, CLIP1, PHF20L1, SOX4, ZFAND4, KMT5A, ARHGAP12, PTHLH, DNAJC15, SYNC, TACC1, LRRFIP2, ARL4A, SCAMP5, POLD3, CDC27, GPR85, ZC3H12B, FIGN, VASP, GRP, MARCKSL1, PTPRJ, SIN3A, CRTC3, AP1G1, VDAC1, CEP41, ERC2, PDE4B, NF1, PACSIN1, ITSN1, PIEZO1, UBE2B, FASN, LAMP5, RPS6KB1, MSMO1, NUMB, CDKN1A, ITPKC, PCDHA10, ELL, AKAP13, PIGH, LIMA1, OTUD7B, ELK3, FEM1C, RAPGEF2, SACM1L, PPP3R1, AKAP12, TMEM33, KIRREL1, CERS6, LRRC8B, QTMAN, DYNLT5, TXNIP, SYDE2, SCAF8, RLIM, NOTCH3, FNDC3A, TNFAIP1, HOOK3, ZNF148, PDE3B, GALNT13, ZNRF2, SLC41A1, B3GLCT, UBE2A, SRPK1, UNKL, FGL2, E2F3, CDK19, XIAP, RRM2, PRKD3, FBXO28, SLC16A7, SEMA4B, CRAMP1, MAZ, ZBTB43, BBX, CDKN2B, ERO1B, PTPRT, CRYBG3, ZNF362, PPP4R3B, GGA3, TMX4, KAT2B, EDN1, IRF2BP2, ADAMTS18, XIRP2, CCSER2, WNT3A, FSTL4, COLEC12, NRIP1, FRYL, TXLNA, CPEB3, PEAK1, ERBIN, USP25, MED13, MKNK2, C5orf22, YBX1, HPCAL4, N4BP1, RET, TNFSF11, FIBIN, FSTL1, TAOK2, MTERF4, RRAS2, NEIL1, PFKP, FAM13C, DHX15, CLASP2, RNF2, CCNJ, ETNK1, CALU, CLOCK, LDLRAP1, TRPS1, GLUD2, ZNF652, SETD1B, VSX1, CHRD, GAL3ST3, JADE1, KDM3B, PRDM10, POFUT1, ARHGEF11, KIF3B, TNS1, EXOSC2, SLC35F3, RUNX2, IRS1, CCDC43, SYT4, NIPA1, KCNC4, ARHGEF3, TMEM26, ZNF618, ANKRD50, HTT, NEDD4L, BCLAF3, CKAP4, SRCIN1, YES1, KCNK7, ASIC1, PIP4K2C, PDK4, BCCIP, ARL5B, MARF1, SERBP1, SMOC1, WDR26, GMCL1, RPS6KA3, MKNK1, SVEP1, ZNF367, RNF111, EEIG1, DVL1, SLC26A3, ZFP91, TFRC, CISD2, TPRG1L, DENND10, BHLHE41, RSRC2, ZBTB26, ZNF197, ELAVL2, XRRA1, MBNL2, SSH2, SYNE2, DCSTAMP, ACOX1, USP6, HACD1, IFT56, RORC, MFAP3L, SNX16, MED17, VGLL4, NOVA1, YWHAB, PCYT1B, EI24, SH3GL2, PDIK1L, SYNE1, JARID2, ZNF24, SLC5A3, PEX5L, NEK9, DCLK1, VAV3, USF3, PKN2, PI4KB, ESRRA, TNRC6A, TFCP2L1, APLN, AQP11, TMEM131L, SEC24C, SFXN5, CMKLR1, GSKIP, AMOTL2, PLAGL1, SPTBN1, SOCS7, USP53, FBXO3, FBXL7, ZFX, TMBIM6, NPAS2, ETV1, STIMATE, PLP2, TMEM47, GOPC, GRM1, CHRM1, MAP3K1, NUDCD3, CHD6, FOXL2, ANKRD13C, CCDC71L, KLF11, POPDC1, BAZ2A, PKD2, MAMSTR, DCX, SLC35A5, ZIC1, GOLGB1, PIK3R1, BICD2, RGS4, KIF26B, WBP11, ARL8A, LCOR, BCL9L, CRK, UBXN2A, DTNA, FJX1, ANKS1A, STYX, PHF19, TLE4, AGPAT5, PLSCR4, ATP13A3, EIF4G2, PCDHA6, PDE8B, UBQLN4, OLFM1, CAMK2G, SRPK2, SP4, RBM46, STAT5B, SF1, CABLES1, GATAD2B, CAAP1, ZHX3, ENTPD4, PITPNA, EPB41L4B, CFL1, MAPK9, SLAIN2, PAPPA, GALNT3, ZNF75A, MTMR4, HS2ST1, NF2, FZD7, NABP1, STK38L, FASTK, GSTCD, SERF2, CLEC4M, RAPH1, SMG7, ATRX, ABCA1, CCDC6, WDTC1, SKP1, PHTF2, TTC9, PRR15, ATP11A, ST6GALNAC3, DUSP8, HTR4, RASAL2, NEBL, HOXB13, MBD5, ZDHHC9, RUFY3, TLCD3A, RBM20, LRRC20, CASP8, DMTF1, PRDM2, ABL2, RELN, ISM2, CD164L2, SOWAHC, FRS2, ZBTB4, SRRM3, ARHGAP5, ADRA2B, URI1, ZNF704, CAV1, LIN28A, SRSF12, ARFGEF1, YAF2, CBX3, LASP1, NIN, PNISR, SLC71A1, ALDOC, POLQ, ARL8B, ARID2, MSL1, RNH1, MIGA1, MAP7, TOX, CD80, PANK3, CNN1, HECA, PDCD4, UBL3, EGFR, EDA2R, CCND1, GPR137C, PXT1, STK38, WIZ, NFIA, PDPK1, KDM7A, CDCA7, AKIRIN1, NKIRAS1, SLC8A2, ATAD2, SYNJ2BP, STAT3, INTS6, SEL1L3, EVA1A, TANC2, LDLR, SSX2IP, SMAD7, TGFBR2, PIK3R3, PPP3CA, SPG21, LRATD2, MAPK8, PICALM, RASGEF1A, DYNC1I1, CNNM2, C3orf38, AK2, DPYSL2, RAPGEF4, PTGDR, CTDSPL, SENP1, PRP4K, NLGN1, KIF5C, FBLN5, DIP2A, NDRG2, MAFG, HABP4, RCAN1, RASSF5, KATNAL1, KCNK10, SEMA6D, PATZ1, SACS, MAP1B, SERP1, ADAMTSL3, PAFAH1B1, BCAT2, RERG, STXBP3, TNFRSF21, ZBTB6, EGLN3, FGF2, HIF1A, ZBTB10, TENT5C, TRIAP1, SMNDC1, C1orf226, CCNYL1, SV2B, PPP1R21, NAB1, CNOT8, ENDOD1, MTO1, IRAK4, AKAP11, IGSF10, MED6, RND3, EIF4B, CACNA2D1, TRIM3, NUDT17, L3MBTL3, KBTBD8, LRRN3, MYO1D, GOSR1, ZMIZ1, RAB1B, ASH1L, POGK, OSBPL11, CYTH3, LRIG1, STAU2, RABGAP1, FLRT2, PUM2, PDE4A, YOD1, CAMTA2, UBC, FBXO48, MEGF9, GPC6, SMYD5, ATG2A, TRIM2, SLC2A4, CDK8, GRM7, SIGMAR1, ZDHHC3, PHC3, USP42, SLC46A1, CADM2, ARMC8, PNN, RPS6KA4, SMC1A, PDE5A, MAP3K14, GRIN2A, MESD, TLK1, MYB, RBM24, RPS6KA1, GHR, SPRY1, MTMR3, SMARCAD1, IRF9, UBE2J1, DPH2, SYT1, SFMBT1, PCDHA8, ZYX, ARHGDIA, KRT12, XPO4, BMPR2, CRIPT, UHRF1, PPP1R12A, BSDC1, CIC, IDS, RNF141, FURIN, NAV3, KIF5A, TRAPPC10, RASSF2, ARIH1, CTSS, TBC1D19, BDNF, LYST, DLG5, WWP1, TSPYL1, LRRC59, YTHDF3, UBE2H, GTPBP2, ARL4D, PRPS2, FMNL3, MLLT10, MAP4, SCARB2, CDK6, KALRN, PLCXD3, BICRA, TGFBR1, RBMX, TMEM181, SLC7A1, BTG1, VAMP8, GPATCH8, SLC1A3, ATG14, AKTIP, RUSC1, COL4A3, SLC24A4, KCTD6, PLP1, PLCB1, RNF19A, KDM3A, HIPK1, CLTC, SLC45A4, VPS13C, EEA1, PAIP2, PCDHA12, MCL1, FGD5, TNRC6C, TMEM121B, ABCG4, RBFOX1, AXIN2, DDIAS, RETREG2, FAM131B, SH3BP5, DICER1, LPGAT1, ZNF217, GNAO1, AMD1, GLUD1, JOSD1, TMEM167A, COL1A2, CSDE1, GLS, INSR, FAM53C, SLMAP, CRELD1, DDX3Y, ZDHHC1, CLEC1A, ATG2B, PPM1E, SHANK2, BNC2, SLC71A2, GINS3, PEG10, SLC2A3, UBN2, PHLPP2, SLC7A2, AP2B1, NAA15, SAMD8, SDC2, RSU1, CELF2, GCC1, CXCL8, HOXC8, HIP1, SULF1, RASSF8, MTFR1L, RTKN2, VCL, ARHGEF10, NEUROG1, TMED2, THAP6, KDM6B, SLC16A6, CD69, RIMS3, NDFIP2, TNIK, POGLUT1, FHIP2A, WNT16, CHD9, LRFN5, LRP12, TSHZ3, GOLGA1, SLC8A3, RBSN, MIPOL1, ATG16L1, CGGBP1, ZFYVE26, ICE1, BTBD7, GID4, CAPN7, VEGFA, SETD3, PARP6, SACK1A, SRP72, PHAF1, GMFB, UTP25, ANK2, NPM1, FAM177A1, ZBTB38, AKAP9, PDCD10, TAF5, FAF2, WAC, ZNF587, RNF13, HAS2, MAP3K8, VAMP4, COL24A1, SRSF2, NAA20, PTH, WFDC8, TARBP2, SRGAP1, PALM2AKAP2, PCDHA2, GJC1, MIDN, TSLIG3A, TDG, CPS1, CAMK2D, SLC17A6, UBE2G1, USP9X, PPP2R5C, ZNF280B, CDK13, ZNF654, DCAF5, KDM6A, ERLIN2, SLC30A4, TENM3, IPO7, ARHGAP35, ADAM11, REPS2, PLEKHA3, U2SURP, RUNX3, SLC35G1, LRRC8D, SPTY2D1, MACROD2, ZNF395, CACNB4, KIF1B, KMT2B, RECK, DNM3, MTM1, PPIL4, FBXO31, SH2D2A, PSME3, SGTB, SKI, OSBPL3, SCN1A, BMF, ADGRB3, KPNA6, PDK1, CFAP263, NR2F2, SLC4A7, ATP8B1, ATG4A, SYTL4, DR1, RB1, SALL4, SNX9, PDCD1LG2, RNF145, WAPL, YPEL1, ITPKB, FOS, KIAA0232, SLIT1, MARK4, FGF4, CYBRD1, LYPD3, NKX3-2, COX7A2L, UXS1, TET2, NHLH1, CLIP4, STRADB, FCHO2, RYBP, PIK3CD, ZNF425, JAKMIP2, TMEM255A, TVP23B, RNF4, RGMA, NANOS1, ORMDL3, SNX30, TPD52, SAR1B, SORT1, SNX21, FAM13A, PKD1, SMG1, CBLN4, PPP2R3C, PLEKHF2, SELENOI, ZNRF3, HOXA3, SLC33A1, TMEM106B, CCL1, RABEP1
Column: DataSheet_1.xlsx-DownregulatedHighvsControl-Unnamed_0
Caption: Click here for additional data file

Paper: PMC6748029 (part 2 of 6)
